Paper: PMC5896562 (part 31 of 67)
Gene lists read by software from the paper's tables and supplementary files (Rummagene). Names were converted to human gene symbols, whatever the organism studied; row order is not kept.

Column: NIHMS882515-supplement-Supp_Table_4.xlsx-GSEA_Genesets_Analyzed-ECHS1
Caption: to annotate differentially enriched biological pathways (Fig. 2b, c, Extended Data Fig. 4, and **Supplementary Table 4a–f**)
Genes (1107): ABCC1, ABCF2, ABHD2, ABRACL, ACIN1, ACO1, ACOX3, ACP2, ACTN4, ACTR2, ADAMTS18, ADAMTS4, ADAMTSL3, ADCY3, ADCY6, ADCY7, ADD3, ADGRA3, ADGRG6, ADGRL1, ADRA1A, AGBL5, AGL, AGRN, AGTPBP1, AHCTF1, AIFM1, AIFM2, AKAP9, AKT1, ALDH3B1, AMPH, AMT, ANGPT1, ANKRD12, ANLN, ANP32A, ANXA4, ANXA6, AP1G2, AP1S1, AP4M1, APBB1, APH1B, APLN, APOBEC3G, APOD, APOE, APRT, AR, ARAF, ARF4, ARHGAP15, ARHGAP35, ARHGAP4, ARHGDIB, ARHGEF11, ARHGEF12, ARHGEF2, ARHGEF3, ARID1B, ARID4A, ARL4A, ARL4D, ARL5A, ARL8B, ARPC4, ASCC1, ASNS, ATF4, ATF7IP, ATM, ATP2A1, ATP2A2, ATP2B1, ATP2C1, ATP5F1E, ATP5PF, ATP6V0C, ATP9A, ATRX, AURKB, AVEN, B4GALNT1, BACH1, BAX, BBLN, BBX, BCAT1, BCHE, BCL2, BCL6, BCLAF1, BEND7, BEST1, BEX4, BHLHE40, BHLHE41, BIRC5, BLVRB, BMP2K, BNIP3, BNIP3L, BORCS8, BPHL, BPTF, BRCA2, BRK1, BRWD1, BUB1, BZW1, C1orf216, C1orf52, CA12, CA2, CABLES2, CABYR, CAMK2D, CAP2, CAPN2, CAPS, CAPZB, CARD10, CASP3, CASP6, CASP8, CASP9, CBS, CBX1, CCL18, CCNA2, CCNB1, CCNK, CCNL1, CCNT1, CCPG1, CCS, CCT3, CCT5, CCT6A, CD164, CD320, CD47, CD58, CD63, CD82, CDC16, CDC20, CDC23, CDC25A, CDC42BPB, CDC6, CDH1, CDH11, CDH13, CDK1, CDK14, CDK5, CDK6, CDT1, CEBPB, CEMIP2, CENPQ, CEP55, CEP68, CERS6, CETN2, CFL1, CHI3L2, CHMP1A, CHMP5, CHST11, CHST12, CHST3, CITED1, CKS2, CLASP1, CLN3, CLN5, CLPB, CLPX, CNOT7, CNP, CNTROB, COBL, COCH, COG3, COL16A1, COL4A6, COMT, COPE, COPRS, COPS5, CORO7, COX6C, COX7A2L, CPD, CPPED1, CPT1B, CRABP2, CRB3, CREB1, CREG1, CRLS1, CROT, CSDE1, CSGALNACT2, CSNK1A1, CSNK1D, CTDP1, CTPS1, CTSB, CTSC, CTSD, CTSF, CUL5, CUX1, CXCR4, CXXC4, CXXC5, CYP20A1, CYTH2, DCAKD, DCLRE1A, DCUN1D1, DDX17, DDX18, DDX20, DDX24, DDX46, DDX54, DENR, DEPDC7, DGAT1, DGKB, DGKD, DGLUCY, DLAT, DLGAP5, DNAJA2, DNAJA4, DNAJB12, DNAJC1, DNAJC12, DOCK1, DOLK, DPH3, DPYD, DR1, DUSP1, DUSP7, DVL3, DYNC1I2, DYNLT1, DYRK1A, DYRK2, E2F4, ECH1, ECM1, ECT2, EFHD1, EFHD2, EIF2AK2, EIF2B3, EIF2S1, EIF3H, EIF4A3, EIF4G2, EIF5A2, ELK3, ELOB, EMC1, ENC1, ENPP1, EPHA7, EPHX2, ERBB3, ERCC1, ERGIC1, ERGIC3, ERRFI1, ESYT1, ETFB, ETS2, ETV6, EVA1B, EXOSC2, EYA1, EZR, FABP5, FAF1, FAM114A1, FAM219B, FANCG, FARSB, FASTKD1, FBL, FBLIM1, FBN1, FBN2, FBXO5, FBXW11, FCGR2A, FGF11, FGF12, FGF2, FGFR1, FGL2, FIGN, FJX1, FKBP11, FKBP4, FKBP9, FLNA, FMO4, FOXK2, FOXM1, FOXO1, FOXO4, FRAT2, FSCN1, FSD1, FTL, FUS, FXYD5, FYB1, FZD5, GABPB2, GADD45B, GADD45G, GADD45GIP1, GAL, GALK1, GANAB, GART, GAS2L3, GBF1, GBP2, GCDH, GCSH, GDNF, GEMIN5, GFPT2, GFUS, GGPS1, GIGYF2, GJA1, GLIS3, GLRX, GLUL, GNB1, GNB2, GNB3, GNG11, GNG2, GOLGA4, GOLM1, GPAA1, GPATCH4, GPC6, GPD1, GPI, GPM6B, GPR135, GPR37, GPX3, GPX4, GRB10, GRB2, GRIK3, GRINA, GRK5, GSN, GSS, GSTO1, GTF2H1, GTF2H4, GYG2, GYS1, H2AC15, H2AZ1, H3C1, H3C12, H3C7, H4C1, H4C3, H4C9, HARS2, HASPIN, HAUS1, HBEGF, HCCS, HDAC1, HDAC9, HEBP2, HEG1, HELZ, HERC1, HES1, HEXA, HEY1, HIRA, HMGB3, HMGN3, HNRNPC, HNRNPDL, HNRNPLL, HOXD8, HR, HS6ST1, HSD17B6, HSP90B1, HSPA1B, HSPA8, HSPA9, HSPD1, HTRA2, IARS1, ICA1L, ID2, IDH2, IFI6, IFNGR2, IFT20, IFT57, IGF2BP3, IGFBP5, IKBKE, IL17RB, IL20RA, IL6R, ILF2, ILF3, IMPDH2, INAVA, INHA, INSIG1, IP6K1, IRF9, IRX5, ISG20, ISG20L2, ITFG1, ITGA5, ITPR1, ITPRIPL2, JPT1, JUNB, JUP, KCNK5, KCNMB4, KCTD2, KDELR3, KDM5B, KDM6B, KHDRBS3, KIF18A, KIF20B, KIF23, KIF2A, KIF2C, KIF4A, KIZ, KLF13, KLF16, KLF7, KLHL29, KMT5B, KPNA1, KPNB1, KRT18, LACTB, LAMB1, LAMP2, LARGE1, LATS1, LBR, LCOR, LDLR, LDOC1, LEF1, LGALSL, LIF, LOXL2, LPAR2, LPCAT3, LPIN1, LRBA, LRCH4, LRP1, LRP11, LST1, LUC7L3, LY6E, LYN, LZTFL1, LZTS2, MACIR, MACO1, MAD1L1, MAD2L1, MAFF, MAGEA3, MAN2B1, MANEA, MAP2, MAP2K1, MAP3K10, MAP3K7, MAP4, MAPK3, MAPK8IP3, MAPKAP1, MAPKAPK3, MARK4, MAVS, MAX, MBD4, MBP, MCCC1, MCM2, MCM3, MCM5, MCM8, MDFI, MDM2, MED1, MED26, MED31, MELK, MET, MFAP2, MFSD1, MFSD2A, MGST1, MID1, MID1IP1, MINPP1, MKNK2, MLEC, MLF1, MLKL, MLST8, MMP11, MMP14, MMP15, MMP2, MOK, MORF4L2, MOSPD2, MPHOSPH6, MPPE1, MPZL1, MRPL28, MRPL57, MRTFB, MSH2, MT1G, MTF1, MTLN, MTMR12, MTMR14, MTRF1, MTURN, MXD4, MYB, MYBL2, MYCBP2, MYH14, MYO18A, NAE1, NBN, NCAPG, NCAPG2, NCKAP1, NCS1, NDRG1, NDUFA13, NDUFA9, NDUFB1, NDUFB7, NDUFS2, NDUFS4, NDUFS8, NECTIN2, NEMP1, NF2, NFE2L1, NFIB, NID1, NLK, NLN, NMT1, NOCT, NOL3, NOLC1, NOTCH3, NOVA1, NPAS2, NPAS3, NPC1, NPDC1, NPM1, NPR3, NQO1, NR1H3, NR2F2, NR2F6, NR3C1, NR6A1, NRARP, NRG2, NRIP1, NSD1, NSF, NSUN2, NSUN4, NT5DC2, NTN1, NUB1, NUBP1, NUDC, NUDT4, NUF2, NUFIP1, NUP214, NVL, OAS1, OAZ2, OBSCN, OGDH, OLIG2, ORC2, OSBPL1A, OSGIN2, P2RX7, PAFAH1B1, PAIP1, PAK1, PAPSS1, PARD6A, PARP1, PAX6, PBX1, PCBP2, PCCB, PCDHGC3, PCK2, PCLAF, PCNX1, PCSK7, PDCD4, PDCD6, PDE3B, PDE4DIP, PDE8A, PDGFA, PDIA6, PDK1, PDLIM1, PDPK1, PEG10, PEPD, PER1, PER3, PET100, PEX13, PEX16, PFKM, PGM1, PHB2, PHKA2, PHLDA1, PHLDA2, PIK3CD, PIK3R1, PIK3R2, PIM2, PITPNM1, PKD1, PKIB, PKM, PKN2, PLAUR, PLEKHA5, PLEKHF2, PLP2, PLSCR1, PLTP, PMAIP1, PMEPA1, PMM2, PMP22, PMS1, PNP, PNRC1, POLD4, POLR2C, POLR2F, POLR2J, POLR2L, POLR3B, POLR3K, POP4, PPARA, PPM1E, PPP1R13B, PPP1R14A, PPP2CA, PPP2R1B, PPP2R5D, PPP4R3B, PRC1, PRCP, PRIM2, PRKAB2, PRKAR1A, PRKCA, PRKCD, PRKCI, PRKCZ, PRKDC, PRMT2, PROM1, PRPF6, PRPS1, PRPS2, PRR11, PRRX1, PSAP, PSD3, PSEN1, PSIP1, PSMA2, PSMA4, PSMB8, PSMC2, PSMC4, PSMD10, PSMD13, PSMD2, PSMD8, PSME1, PSME2, PTN, PTPRA, PTPRD, PTPRJ, PTPRO, PUS1, PYCARD, QNG1, RAB11FIP4, RAB22A, RAB27A, RAB31, RAB33A, RAB3B, RAB40B, RAB5IF, RABGGTB, RAD17, RAD23B, RAD51, RAD51AP1, RAD52, RANBP1, RAP1GAP, RAPGEF2, RASSF2, RBBP8, RBCK1, RBM3, RBMS1, RBX1, RDH11, REC8, REEP5, RELB, RETSAT, RFC4, RFC5, RGL1, RGS16, RHBDD1, RHOT2, RIC8B, RIN2, RIPK1, RMI2, RNASE1, RNASEH2B, RNF13, RNF34, RNF41, RNH1, RPA1, RPL10A, RPL13, RPL18A, RPL26L1, RPL31, RPL35A, RPL36, RPL36A, RPL38, RPL7A, RPL9, RPLP2, RPP30, RPS10, RPS15, RPS15A, RPS16, RPS24, RPS27, RPS27A, RPS27L, RPS6KA5, RPS9, RRAGD, RRAS, RRAS2, RRM2, RRP12, RXYLT1, S100A6, SAFB2, SALL1, SAMHD1, SAP30, SARS2, SBF1, SCD, SCO2, SCP2, SCRN1, SCRN3, SCUBE1, SDC1, SDCBP2, SEC11C, SEC23A, SELENBP1, SELENOI, SEMA3B, SEPHS1, SERGEF, SERPINB8, SERPINF1, SERPINH1, SET, SETDB1, SF1, SF3A2, SF3B1, SFI1, SFRP1, SFRP2, SFT2D3, SFXN3, SGK1, SH3GL3, SH3TC2, SHB, SHC1, SHCBP1, SHLD2, SHMT1, SIK2, SIRPA, SKIC2, SKP2, SLAIN1, SLC16A1, SLC16A10, SLC22A23, SLC25A11, SLC25A13, SLC26A4, SLC27A5, SLC35A1, SLC35B1, SLC37A4, SLC3A2, SLC43A3, SLC48A1, SLC4A1AP, SLC4A2, SLC5A3, SLC6A6, SLC6A8, SLIT2, SMAD4, SMC1A, SMC4, SMC6, SMN1, SMYD3, SNAP25, SNAP29, SNAPC5, SNCAIP, SNRPB, SNRPB2, SOCS3, SOCS5, SOD2, SORT1, SOS1, SOX4, SPC25, SPDL1, SPEN, SPG7, SPHK1, SPIN1, SPP1, SQLE, SQSTM1, SRA1, SRGAP1, SRGAP2, SRPK2, SRSF11, SRSF2, ST3GAL6, ST6GALNAC4, ST6GALNAC5, ST7, STAMBP, STAT2, STAT3, STAU1, STC1, STC2, STK38L, STMN1, STUB1, STX17, STXBP1, SUCLG1, SUFU, SUMO1, SURF4, SV2A, SYCE2, SYNE2, TAF10, TAF12, TAF1A, TAF4B, TAF6L, TAF9, TAMM41, TANC2, TAOK2, TAP1, TARBP2, TBC1D8, TBC1D9, TCF12, TCF7L1, TCTN3, TEAD2, TEDC2, TERF1, TET2, TFRC, TGFB2, TGFB3, TGIF1, THBS4, THOC5, TIA1, TIAM1, TIMM13, TIMP2, TK1, TKTL1, TMCO1, TMCO6, TMED2, TMEM131, TMEM14C, TMEM184C, TMEM234, TMEM33, TMEM47, TMEM70, TMOD1, TMOD3, TMSB10, TMX4, TNC, TNFAIP1, TNFRSF19, TNK2, TONSL, TOP1, TOP2A, TOP2B, TOP3B, TP53, TP73, TPD52, TPM2, TPM3, TRAF1, TRAPPC10, TREX1, TRIB1, TRIM36, TRIP12, TRIP13, TRIP6, TRNT1, TSC22D1, TSC22D3, TSPYL4, TTC27, TTC39B, TTF2, TUBA1B, TUBA1C, TUBA4A, TUBB2A, TUBGCP3, TULP3, TXNDC11, TXNIP, U2AF1, UBE2D2, UBE2E1, UBE2J1, UBE2N, UBE2V2, UBQLN1, UBQLN4, UBXN1, UCN, UCP2, UFD1, UNC119, UPP1, UQCR11, UQCRC2, UQCRH, USP1, USP25, USP8, UTP4, UVRAG, VAMP2, VAMP8, VCL, VDAC1, VIM, VOPP1, WARS1, WASL, WDPCP, WDR41, WFDC2, WHR1, WWOX, XPO1, XRCC5, XRN2, YAF2, YKT6, YTHDF1, YWHAB, YWHAE, YWHAG, YWHAH, ZBTB18, ZBTB20, ZBTB33, ZC3H7B, ZFAND6, ZFP28, ZFP36L2, ZFYVE16, ZMYM4, ZMYND11, ZNF138, ZNF189, ZNF211, ZNF230, ZNF281, ZNF292, ZNF345, ZNF354A, ZNF365, ZNF395, ZNF414, ZNF518B, ZNF564, ZNF582, ZNF600, ZNF646, ZNF672, ZNF675, ZNF711, ZNRF1, ZW10

Column: NIHMS882515-supplement-Supp_Table_4.xlsx-GSEA_Genesets_Analyzed-CRYZ
Caption: to annotate differentially enriched biological pathways (Fig. 2b, c, Extended Data Fig. 4, and **Supplementary Table 4a–f**)
Genes (1108): ABCA3, ABCA8, ABR, ACADSB, ACKR3, ACO2, ACOT9, ACP2, ACP5, ACTB, ACTN1, ACTR3, ACVR2A, ADA2, ADAMTS3, ADCY7, ADCY8, ADD3, ADGRG6, ADK, ADORA2A, ADRA1A, AGAP1, AGMAT, AHCYL1, AIF1L, AIFM1, AIFM2, AK1, AKAP12, AKAP13, AKAP5, AKIRIN2, AKR1A1, AKT1, AKT1S1, ALCAM, ALG8, ALMS1, AMOT, AMPD3, AMPH, ANAPC10, ANAPC11, ANAPC13, ANG, ANGPTL4, ANKRD40, ANKRD54, ANLN, ANP32A, ANXA1, ANXA4, AOPEP, AP1S2, APOE, APOL6, APRT, AR, ARC, AREL1, ARFIP1, ARFRP1, ARG2, ARHGAP18, ARHGAP26, ARHGAP35, ARHGEF6, ARID4B, ARL2, ARL8A, ARMC5, ARNT2, ARVCF, ASB13, ASPH, ASXL1, ATF3, ATF7IP, ATP2A2, ATP5F1B, ATP5F1D, ATP5MC3, ATP5ME, ATP5MF, ATP5PB, ATP6V1B2, ATP7B, ATXN2, AURKAIP1, AVEN, B3GALNT2, B3GALT2, B3GNT5, BACE2, BAG1, BBS12, BCAP29, BCAS2, BCKDHA, BCKDK, BCL10, BCL6, BCL7A, BCS1L, BEX2, BHLHE40, BIRC2, BLTP3A, BMF, BMS1, BNIP3, BPHL, BPTF, BRAF, BRD2, BRD7, BRD8, BST2, BTG3, BTN2A2, BTN3A2, BUB1, BUB3, C12orf57, C1QL1, C4orf46, CAB39L, CABLES1, CADM1, CALCOCO1, CALM1, CALM3, CANX, CAP1, CAP2, CAPZA1, CARD10, CASP3, CASP6, CASP7, CASP8, CBS, CBX7, CCDC59, CCDC88A, CCN2, CCNA2, CCNB1, CCND1, CCND3, CCNE2, CCNG1, CCNI, CCNL1, CCNO, CCNT1, CCP110, CCS, CD320, CD36, CD46, CD47, CD70, CD81, CD82, CDC25B, CDC27, CDC40, CDC42EP2, CDC42SE2, CDC45, CDC6, CDC7, CDCA7, CDCA8, CDH1, CDH13, CDK1, CDK2, CDK5RAP1, CDKN1C, CDKN2A, CDKN2D, CDKN3, CDR2, CDS1, CDV3, CENPF, CENPN, CFAP410, CHAD, CHD1, CHD4, CHML, CHMP1A, CHORDC1, CHST10, CHST11, CHUK, CIAO1, CIART, CISD1, CKMT1A, CLASP1, CLDN7, CLIP4, CLK4, CLPTM1L, CLTB, CNN2, CNNM2, CNPY3, COASY, COBLL1, COIL, COL11A1, COL5A2, COL8A2, COMMD10, COPS5, COQ5, CORO1C, COX5B, COX7A2, COXFA4, CPVL, CPXM1, CRABP1, CREB3L4, CREBBP, CREM, CRIM1, CRY1, CRYGS, CSNK1D, CSPG5, CSRNP2, CSRP2, CTNNB1, CTR9, CTSB, CTSD, CUL9, CWC15, CX3CL1, CXCR4, CXXC5, CYB5D2, CYBB, CYCS, DAPK3, DCTN2, DDAH1, DDIT4, DDR1, DDX21, DDX23, DDX6, DEAF1, DEF8, DEGS1, DEK, DERL1, DESI1, DESI2, DFFA, DGKD, DGKE, DHCR24, DHODH, DHRS13, DHX29, DIP2C, DNA2, DNAI4, DNAJB4, DNAJB6, DNAJC10, DNAJC6, DNAJC7, DNAJC9, DNMT3A, DNTTIP2, DOCK4, DPM1, DPM3, DPYSL3, DROSHA, DSC2, DSCC1, DSTN, DSTYK, DUSP14, DUSP6, DYNC1H1, DYNC1LI2, DYNLL1, DYRK3, E2F1, E2F2, E2F6, E2F8, E4F1, EAF2, ECE2, ECT2, EDA, EDEM1, EEA1, EED, EEF2K, EFEMP2, EFHD2, EFNA3, EFS, EGFLAM, EGLN1, EHF, EIF2S2, EIF3F, EIF4EBP1, EIF4G2, EIF4G3, ELL2, ELOA, ELOVL6, ELP3, EMILIN3, EMP1, ENG, ENO1, ENOSF1, ENPP2, ENTPD4, EPB41, EPHA3, EPM2AIP1, ERBB3, ERCC2, ERMAP, ESRRA, ETF1, ETV5, EVI2A, EWSR1, EXOC4, EXOC6, EXPH5, EXT1, EXT2, EYA1, FABP5, FABP7, FADS1, FADS2, FAM110C, FAM117B, FAM171B, FAM181B, FAM53C, FAM89B, FARP1, FARP2, FAT1, FBXO5, FBXO8, FCGR2A, FCGRT, FGFR2, FGFR4, FHL1, FIBIN, FIGNL1, FJX1, FLNA, FLRT1, FLYWCH1, FLYWCH2, FOS, FOXF1, FOXO4, FRZB, FTH1, FUBP1, FYN, FZD7, GAA, GADD45B, GAN, GAS2, GCH1, GCLM, GFUS, GGNBP2, GJA1, GLB1, GLI3, GLO1, GLRX, GMNN, GNA12, GNAI1, GNAI3, GNB2, GNB3, GNG4, GNPTAB, GNRH1, GOLPH3, GOT1, GPC3, GPD2, GRB14, GRB2, GRINA, GRK6, GRN, GSE1, GSK3B, GSN, GSTM1, GSTM3, GTF2F1, GTF2H1, H2AC6, H2BC12, H3C4, H4C3, H4C4, HAPLN1, HBP1, HBS1L, HCCS, HCLS1, HERC1, HERC4, HGS, HHAT, HK1, HLA-DMA, HLA-DRA, HMOX1, HNRNPA1, HNRNPH2, HPCAL1, HPS1, HPSE, HS2ST1, HSPA4L, HSPB1, HSPD1, HSPH1, HTRA2, ID2, ID3, IDE, IDH1, IDH3A, IDH3G, IER5, IFI30, IFI6, IFITM3, IFNGR1, IGF1R, IGF2BP3, IGF2R, IGFBP4, IL10RB, IL1RAP, ILRUN, INHA, INPP4A, INSIG2, INSR, INTS7, IPO7, IRAK1, ISCU, ISG20, ITGA2, ITGA7, ITGB3, ITGB5, ITM2B, ITPR1, JPT1, JTB, KALRN, KAT8, KCNH2, KCNK5, KCNN4, KCNQ5, KDELR1, KDM7A, KHK, KIAA0040, KIAA0513, KIAA1958, KIF14, KIF18A, KIF1C, KLF4, KLHDC3, KLHL7, KPNA2, KPNB1, KRAS, LAMA3, LAMB1, LAPTM4B, LATS1, LATS2, LDLRAD4, LDLRAP1, LGALS3, LGALS3BP, LGMN, LHFPL6, LIG3, LIMD1, LITAF, LMAN2, LMO4, LOC728392, LONP1, LOX, LPCAT1, LPIN2, LRP8, LRRC37A2, LYN, M6PR, MAD2L1, MADD, MAG, MAGED2, MAP1A, MAP1LC3B, MAP3K10, MAP3K11, MAP3K13, MAP3K14, MAP3K8, MAP4K2, MAPK1, MAPK3, MAPK8IP1, MAPKAPK2, MAPT, MAST2, MAT2B, MBNL1, MBNL2, MBNL3, MBP, MBTD1, MCM10, MCM4, MCM6, MCOLN3, MCRIP2, MCUB, MDC1, MDM2, MDM4, MED27, MEF2A, MELK, MELTF, MERTK, METTL18, MFSD1, MGP, MKNK2, MKRN2, MLST8, MMP14, MMP16, MMP2, MOCOS, MORC3, MORF4L1, MPHOSPH8, MPPED2, MRPL19, MRPL23, MRPL3, MRPL46, MRTFB, MSH6, MSMO1, MST1, MT1X, MTERF1, MTUS1, MXD4, MYBL2, MYC, MYH10, MYH14, N4BP1, NAA50, NAGPA, NAP1L1, NAP1L2, NARF, NARS1, NASP, NAXD, NBL1, NCAPH2, NCK1, NCK2, NCS1, NDRG2, NDUFA13, NDUFA7, NDUFAB1, NDUFS2, NDUFS6, NDUFS7, NDUFS8, NECTIN3, NEK7, NEU1, NF1, NFIC, NFYA, NKRF, NME6, NMNAT1, NONO, NPC1, NPC2, NQO1, NR2F1, NRIP1, NRN1, NRP2, NSL1, NSMCE4A, NUDT7, NUF2, NUFIP1, NUMA1, NUP107, NUP133, NUP214, NUSAP1, OAT, OCLN, ODC1, OGFR, OSBPL1A, OSTC, OTUB2, OTUD5, OXA1L, P2RX5, P4HA1, PAK1IP1, PARD3B, PARP4, PARP9, PBXIP1, PC, PCBD1, PCGF1, PCNA, PCSK6, PDCD2, PDCD6, PDE8A, PDF, PDGFA, PDGFRL, PDHX, PDIA4, PDLIM7, PDPK1, PDRG1, PDZD11, PELI1, PEX11B, PEX14, PEX6, PEX7, PFDN6, PGPEP1, PGRMC2, PHAX, PHF5A, PHTF2, PI4KA, PIF1, PIGU, PIK3R2, PIMREG, PIP5K1A, PIR, PITRM1, PKD2, PKN2, PLAUR, PLCD1, PLCE1, PLCL1, PLEKHM3, PLEKHO2, PLK1, PLOD1, PLOD2, PLXNB2, PMAIP1, PMEPA1, PMP22, PMS2, PODXL, POLD1, POLD4, POLR2F, POLR2G, POLR2J, POLR2K, POMT2, POP5, PPARD, PPAT, PPFIA2, PPFIA4, PPIA, PPM1F, PPM1G, PPM1N, PPP1R13B, PPP1R16B, PPP1R3C, PPP1R9B, PPP2CB, PPP2R1A, PPP2R2A, PPP2R2D, PPP2R5B, PPP4R1, PRC1, PRDX3, PRDX4, PRKAG1, PRKAR2B, PRKCD, PRKCZ, PRPF38A, PRPS2, PSAT1, PSMA3, PSMA5, PSMC3, PSMD11, PSMD3, PSME1, PSME2, PSMF1, PSMG1, PSPC1, PTK2B, PTOV1, PTPA, PTPN21, PTPN3, PTPRE, PTPRG, PTPRO, QTRT1, RAB18, RAB30, RAB33A, RAB3A, RAB5A, RAB9A, RABGEF1, RAC1, RACGAP1, RAD51AP1, RAD54B, RANBP1, RAP2B, RAPGEF2, RAPGEFL1, RARB, RARRES1, RASA1, RASAL2, RASD1, RASSF1, RASSF7, RBBP4, RBBP7, RBM14, RBM5, RBP1, RCHY1, RCN1, RCOR2, REPIN1, REPS2, RERE, REV3L, RFC2, RHOBTB1, RHOBTB3, RHOQ, RHOU, RIGI, RIN3, RIPK1, RIPK2, RMDN3, RMND5A, RMP64, RNASE1, RNASEH2A, RNASEL, RNASET2, RNF103, RNF130, RNF144A, RNF144B, RNF19A, RO60, ROBO1, RPA1, RPL12, RPL18A, RPL22, RPL23, RPL23A, RPL27A, RPL37, RPL39, RPL39L, RPLP0, RPS10, RPS11, RPS16, RPS18, RPS20, RPS27A, RPS28, RPS6KA5, RPS7, RPS9, RPTOR, RRM2, RRP7A, RSPRY1, RUVBL2, S100A10, SAMTOR, SAP30, SAP30BP, SCARA3, SCD, SCN9A, SCRN1, SCUBE1, SDC1, SDCBP, SDHAF4, SDHB, SDHD, SEC11A, SEC13, SEC24C, SEC24D, SEC31A, SEC62, SEL1L3, SELENOP, SELENOS, SEMA3B, SEMA4D, SEMA4G, SEMA7A, SEPHS1, SERGEF, SERINC3, SERPINE2, SET, SF3A1, SF3A2, SF3A3, SF3B1, SFPQ, SH2B3, SHC1, SIAH2, SIDT2, SIK2, SIN3B, SIPA1L1, SIRT2, SKAP2, SLC11A2, SLC15A4, SLC1A1, SLC1A3, SLC1A4, SLC25A19, SLC25A3, SLC25A36, SLC25A44, SLC29A1, SLC29A3, SLC2A3, SLC35B1, SLC44A1, SLC4A3, SLC5A3, SLC61A1, SLC7A5, SLC9A8, SLIT2, SLMAP, SMAD2, SMAP1, SMC1A, SMC4, SMIM29, SMNDC1, SND1, SNTB2, SORBS1, SORBS2, SORT1, SOS1, SOX8, SPAG5, SPARC, SPATS2, SPC25, SPIN1, SPOPL, SPOUT1, SPP1, SPTLC2, SQSTM1, SRGAP2, SRI, SRPK1, SRPX, SRSF10, SRSF2, SRSF3, ST3GAL5, STARD3, STAU2, STC2, STK16, STMN1, STON1, STRADA, STT3A, STX6, SUPT4H1, SYMPK, SYN3, SYNM, TAF10, TAF11, TAMM41, TAP2, TBC1D7, TBCB, TCEAL8, TCF7L1, TCFL5, TCTA, TDG, TEAD1, TGFB2, TGFBR1, THBS1, THEMIS2, THRA, TIMM44, TLE2, TLR2, TMED2, TMEM131L, TMEM132A, TMEM154, TMEM158, TMEM163, TMEM176B, TMEM243, TMEM45A, TMEM54, TMPO, TMT1A, TNFAIP3, TNFSF10, TNPO2, TOLLIP, TOMM34, TOP1, TOP2A, TOP3A, TOPBP1, TP53, TPM1, TPP1, TPX2, TRAM2, TRAPPC1, TRIM21, TRIM46, TRIM5, TRIO, TRIP6, TROAP, TSFM, TSNARE1, TSPAN13, TSPAN6, TSPAN7, TST, TTC39B, TUBA1C, TUBA4A, TUBB, TUBB2B, TUBB4B, TXNIP, TYMP, TYRO3, UBA52, UBE2B, UBE2C, UBE2D2, UBE2E2, UBE2K, UBE2L3, UBE2N, UBN1, UBR1, UCHL3, UCK2, ULK1, UNG, UPP1, UQCRC1, UQCRC2, UQCRFS1, UQCRH, UROS, USP12, USP13, USP2, USP21, USP8, USP9X, UST, UTP20, UVRAG, VAMP1, VAMP4, VAT1, VAV2, VCL, VDR, VEGFA, VLDLR, VMA12, VOPP1, VPS25, VPS37B, WASHC5, WDR6, WDR75, XPO5, XPO7, YEATS4, YKT6, YWHAG, ZBTB6, ZCCHC2, ZDHHC16, ZEB2, ZFP36L1, ZFYVE9, ZIC4, ZMIZ2, ZMYM1, ZMYND8, ZNF143, ZNF213, ZNF217, ZNF226, ZNF274, ZNF281, ZNF282, ZNF395, ZNF43, ZNF655, ZXDB

Column: NIHMS882515-supplement-Supp_Table_4.xlsx-GSEA_Genesets_Analyzed-ATP6V1G1
Caption: to annotate differentially enriched biological pathways (Fig. 2b, c, Extended Data Fig. 4, and **Supplementary Table 4a–f**)
Genes (1088): ABCC4, ABCE1, ABCF2, ABHD5, ACAA2, ACAP2, ACKR3, ACOT9, ACP1, ACTG1, ACTN4, ACTR1A, ACVR1B, ACYP1, ADAM10, ADAMTS1, ADAMTS4, ADCY9, ADD1, ADIPOR2, ADORA2A, ADORA2B, ADRB2, AGBL5, AGPAT1, AGPAT2, AGPAT3, AIFM1, AIFM2, AIP, AKIRIN1, ALDH2, ALDH4A1, ALG8, ANAPC4, ANG, ANKH, ANKMY2, ANKRD12, ANP32A, ANP32B, ANTXR2, ANXA1, ANXA5, AP1G1, AP3D1, AP3M2, APBB2, APOC1, APOE, APOL6, ARF1, ARF4, ARF6, ARFGEF2, ARFRP1, ARHGAP12, ARHGDIA, ARHGEF11, ARHGEF17, ARHGEF2, ARHGEF26, ARL4A, ARPC4, ARPP19, ARRB2, ARRDC4, ARSG, ASPH, ASPSCR1, ASS1, ATAD2, ATAT1, ATF1, ATG12, ATP1A1, ATP1B1, ATP1B3, ATP5MC1, ATP6V0A2, ATP6V0A4, ATP6V0B, ATP6V1C1, ATP7B, ATP8B1, ATP9B, AURKA, B3GALNT1, BACH1, BAG2, BAIAP2, BAIAP3, BAK1, BAX, BBS4, BBX, BCAR3, BCKDK, BCL2, BEX3, BICC1, BID, BIK, BIRC3, BIRC6, BMF, BMP1, BNIP3, BNIP3L, BOK, BPHL, BPTF, BRD8, BST2, BTBD3, BTD, BTG2, BTG3, BUB1B, CACNB2, CACYBP, CAD, CADM4, CALCOCO1, CALM2, CALM3, CAMTA1, CAND1, CANT1, CAPG, CAPNS1, CAPS, CAPZA1, CASK, CASP4, CASP6, CASP9, CBLB, CBX4, CBX7, CC2D1A, CCDC6, CCDC71, CCDC85B, CCNA2, CCNB1, CCND1, CCND3, CCNE2, CCNG1, CCNK, CCNT2, CCT4, CD47, CD58, CD74, CD9, CDC25B, CDC25C, CDC27, CDC42EP4, CDC45, CDC7, CDK2AP2, CDK6, CDKN1C, CDKN2A, CDKN2C, CDKN3, CEBPB, CENPE, CENPN, CEP250, CEP57, CERK, CHAC1, CHAD, CHCHD10, CHEK1, CHKA, CIP2A, CIT, CKAP4, CLCN4, CLDN12, CLGN, CLK1, CLN5, CMPK1, CNIH4, CNKSR2, CNN3, CNOT7, CNTF, CNTRL, COCH, COG4, COG7, COL11A1, COL3A1, COL4A6, COL5A2, COMT, COPA, COPS2, COPZ2, COQ7, COQ8A, CORO1C, COX18, COXFA4, CPE, CRABP1, CREG1, CSNK2B, CSPG5, CSTF2T, CTHRC1, CTNNAL1, CTNS, CTSB, CTSF, CTSL, CXADR, CYCS, CYP2J2, CYP51A1, DAAM2, DBI, DBP, DCAF13, DCTN5, DDB2, DDIT4, DDN, DDX24, DEDD, DEDD2, DEGS1, DENND5A, DEPDC7, DET1, DGKD, DGKI, DGKZ, DHFR, DHRS1, DHRS2, DHX8, DIRAS1, DIS3, DISC1, DLG4, DNAAF2, DNAJB1, DNAJB9, DNAJC12, DNAJC16, DNAJC24, DNALI1, DNHD1, DNM2, DNTTIP1, DOCK4, DOK5, DOLK, DPM2, DSG2, DST, DTL, DUSP1, DUSP11, DUSP16, DUSP7, DUSP9, DUT, DXO, DYNC1I1, DYNLT2B, EAPP, ECH1, ECPAS, EDEM1, EDIL3, EFHC1, EGR1, EHD4, EHF, EIF2A, EIF3G, EIF4A3, EIF4G3, ELMO1, EMC1, EMC7, EMP1, EMP3, ENC1, ENSA, EPS15, ESD, ESPL1, EXOC2, EXOC3, EXOC4, EXOSC9, FABP5, FADD, FADS2, FAM110C, FAM111A, FAM234B, FAM89A, FAM8A1, FANCG, FANCI, FARSA, FASN, FBN1, FBN2, FBXO5, FBXW9, FCGRT, FDFT1, FEN1, FERMT2, FES, FGF2, FGFR3, FHL2, FNDC3A, FOSB, FOSL1, FOSL2, FOXC1, FOXD3, FOXF1, FRK, FRMD3, FSTL1, FUCA1, FURIN, FUT8, FYB1, FZD7, G3BP2, GAA, GAB1, GABARAPL2, GABBR1, GAD1, GADD45G, GAL3ST1, GALNT11, GAMT, GAS2, GAS6, GBA1, GCN1, GDPD5, GK, GLS, GMFB, GNAS, GNE, GNG4, GNG5, GNPDA1, GOLT1A, GORAB, GOT2, GPATCH11, GPC3, GPD1, GPRC5B, GPX3, GPX8, GRHL1, GRIN2B, GSPT1, GSS, GSTM1, GSTM2, GSTO1, GSTP1, GSTZ1, GUCY1B1, GULP1, GYG1, H2AC13, H2AC4, H2AX, H2BC12, H2BC15, H2BC3, H3C3, H3C7, H4C12, H6PD, HACL1, HAT1, HBD, HBEGF, HBS1L, HDAC2, HDAC7, HEATR1, HELZ, HERC5, HERPUD1, HEY2, HGS, HMGB1, HNRNPA0, HNRNPA1, HNRNPC, HNRNPDL, HNRNPH1, HOMER1, HOXB13, HOXD13, HPS3, HRAS, HS3ST3B1, HSBP1, HSD17B12, HSD17B4, HSD17B6, HSF4, HSP90B1, HSPA1A, HSPH1, HTATSF1, IDI1, IFI30, IFI44, IFIT1, IFITM1, IFITM2, IFNGR1, IFT25, IGFBP5, IGSF3, IL12A, IL13RA1, IL17RB, IL1RAP, IMPA1, IMPA2, INCENP, INHA, INPP1, IPO4, IPO5, IRS2, ITCH, ITGB3BP, ITM2C, ITPK1, ITPKA, IVNS1ABP, JAG2, JAZF1, JUNB, JUND, KANK1, KAT6A, KATNBL1, KBTBD11, KCNAB3, KCNH2, KCNJ3, KCNN4, KCNQ5, KDELR2, KDM7A, KHK, KHNYN, KHSRP, KIAA1143, KIF14, KIF22, KIF23, KIF2A, KLHL18, KMT2E, KMT5C, KPNA2, KRT18, LAMA4, LARGE1, LARP6, LATS1, LATS2, LBH, LCMT1, LEF1, LEPROT, LGALS1, LGMN, LIF, LIFR, LIG1, LIMK1, LIMS1, LITAF, LMNA, LMO7, LOC728392, LPAR1, LPAR4, LRIG1, LRP10, LRRN3, LSM12, LTK, LUM, LY96, MAD2L1BP, MAL, MANSC1, MAOA, MAP2K3, MAP3K12, MAP3K5, MAP4, MAP4K5, MAPK1, MAPK3, MAPK8IP3, MAPKAPK2, MAPRE1, MAPT, MAT1A, MBLAC2, MBOAT2, MCAM, MCCC2, MCF2L, MCM2, MCM4, MCM5, MCM8, MCUB, MED13L, MED6, MED7, MEF2C, MEGF9, MFGE8, MFN2, MIA2, MIPEP, MKI67, MKLN1, MKNK2, MLH1, MLLT11, MLLT3, MMP15, MOCS2, MPDZ, MPHOSPH8, MRE11, MSH2, MSH3, MSH6, MSL1, MTHFD2L, MTMR2, MTREX, MTRF1, MVB12A, MX1, MXD1, MXI1, MYEF2, MYL6B, MZF1, N4BP1, NADSYN1, NAE1, NANS, NAP1L2, NAP1L3, NASP, NAV2, NBEAL1, NCAM1, NCAPG, NCAPH, NCK1, NCK2, NCKAP1, NCKIPSD, NCOA1, NDRG1, NDUFA13, NDUFA6, NDUFA8, NECAB3, NECTIN2, NEDD9, NEU3, NF1, NFE2L2, NINJ1, NLGN1, NLK, NMI, NOL6, NPC1, NPC2, NPEPPS, NR1H3, NR2F1, NR2F2, NR3C1, NRAS, NRCAM, NRIP1, NRP2, NUDT7, NUF2, NUFIP1, NUP50, NUP54, NUP62, OCLN, OR51B5, ORMDL1, OSBPL1A, OSR1, OTUD4, OXCT1, OXSR1, P4HA1, PAFAH1B1, PAK1, PARD6G, PARP3, PASK, PBK, PBX3, PCF11, PCNA, PCOLCE2, PCYOX1, PDCD10, PDCD6IP, PDGFA, PDGFRA, PDHB, PDK1, PDS5A, PEBP1, PECR, PEDS1, PELI2, PEX12, PEX3, PEX6, PFKFB3, PFKL, PFN2, PGF, PGK1, PGLS, PHACTR1, PHF21A, PHF5A, PHKB, PHLDA2, PI4KB, PIGF, PIGG, PIGS, PIM2, PINK1, PIP4K2B, PKDCC, PKIA, PKIG, PKMYT1, PLA2G6, PLAC1, PLAGL2, PLCB3, PLEKHA4, PLEKHO1, PLLP, PLOD1, PLPP3, PLPPR1, PLSCR1, PNN, PODXL2, POLD1, POLE, POLH, POLM, POLN, POLR2H, POLR2K, POLR2L, PON2, PPA1, PPAT, PPID, PPIP5K1, PPM1D, PPME1, PPP1R3C, PPP2R1B, PPP6R3, PPT1, PRDX3, PRDX4, PRIM2, PRKCE, PRKCSH, PRP4K, PRPF4, PRRX1, PSAT1, PSMA4, PSMA6, PSMC4, PSMC6, PSMD12, PSMD4, PSMD6, PSME2, PSRC1, PTAR1, PTCH1, PTGDS, PTK2, PTPN1, PTPN21, PTPRA, PTPRD, PTPRE, PTPRK, PTPRS, PURA, PUS1, PXK, PYGM, RAB18, RAB31, RABGAP1, RABGGTB, RACK1, RAD23A, RAD23B, RAD50, RAD51AP1, RALA, RANBP1, RAPGEF2, RARA, RASA3, RB1, RBM14, RBM4, RBM5, RBMS3, RCAN1, RCAN2, REEP1, REEP5, REPS1, RERE, REXO2, RFC2, RFC3, RFC5, RGMB, RGS12, RHOA, RHOB, RHOC, RHOG, RHOT1, RICTOR, RIDA, RIGI, RMDN3, RNASEH2A, RNF216, RNF220, RNF44, RNF6, ROR1, RPA2, RPA3, RPL10, RPL12, RPL13A, RPL28, RPL34, RPL35A, RPL37A, RPL8, RPLP1, RPP14, RPRD2, RPS12, RPS18, RPS19, RPS19BP1, RPS21, RPS27, RPS28, RPS4X, RPS6KA3, RPS6KA4, RPS6KA5, RPS6KC1, RRAGA, RRAS2, RRM1, RSKR, RSL24D1, RUVBL1, RUVBL2, RWDD2B, S100A10, SAT1, SCAP, SCCPDH, SCG5, SCIN, SCO2, SDC1, SDC3, SDC4, SDHA, SEC23A, SEC23B, SEC24A, SEC24C, SEC62, SEC63, SELENOT, SEMA3C, SEMA3E, SEMA4D, SERBP1, SERPINF1, SET, SGMS1, SIDT2, SINHCAF, SIRT4, SKP1, SKP2, SLC12A7, SLC16A3, SLC17A5, SLC19A1, SLC19A2, SLC1A1, SLC1A3, SLC20A1, SLC22A17, SLC25A17, SLC25A24, SLC25A3, SLC25A51, SLC27A4, SLC29A2, SLC31A2, SLC35B2, SLC39A9, SLC40A1, SLC4A11, SLC66A3, SLC6A6, SLC75A1, SLC7A1, SLC7A3, SLTM, SMC3, SMC4, SMTN, SMYD2, SNAI1, SNAPC2, SNRK, SNRPF, SNTB2, SNUPN, SNW1, SNX2, SNX6, SOCS3, SOCS5, SOD2, SOS1, SOX13, SPAG4, SPAG5, SPCS2, SPCS3, SPG11, SPMIP6, SPON2, SPRED2, SPRY2, SPTAN1, SPTLC2, SRC, SRCIN1, SRD5A3, SREK1, SREK1IP1, SRGN, SRI, SRPK2, SRRT, SRSF2, SRSF4, SRSF5, SSBP3, ST3GAL3, ST6GALNAC3, STC1, STEAP1, STMN1, STOM, STT3A, STUB1, STX1A, STX6, SUCO, SVIL, SYN3, SYNE1, TAF11, TAF12, TAF1C, TAF6L, TAGLN, TAPBP, TBC1D15, TBL1XR1, TBL2, TBX2, TCEAL9, TCF20, TCF25, TCF4, TCF7L2, TCN2, TDRKH, TELO2, TERF2IP, TESK1, TF, TGFB1I1, TGFB3, TGFBR1, THBS1, THRAP3, THUMPD1, TIAM2, TIMM17A, TIMP3, TJP1, TK1, TLE3, TLR3, TM2D2, TM4SF1, TM7SF2, TMED2, TMEM117, TMEM151A, TMEM158, TMEM219, TMEM65, TMEM70, TMF1, TMTC2, TMX2, TNFAIP3, TNFAIP8, TNFRSF1A, TNFRSF25, TNFSF10, TNFSF12, TNNI3, TNS3, TOMM34, TOP2A, TP53, TP73, TPR, TPST1, TPT1, TRA2A, TRADD, TRAFD1, TREX1, TRIM27, TRIM33, TRIM6, TRIM7, TRIP6, TRUB2, TSC2, TSC22D3, TSPAN14, TSPAN15, TSPAN3, TSPAN8, TSPAN9, TTC39B, TTI2, TTK, TTYH1, TUBA1A, TUG1, TXNIP, UBB, UBC, UBE2C, UBE2D2, UBE2D4, UBE2N, UBIAD1, UGP2, UHRF1, ULBP2, UMPS, UNC119, UQCRH, USF3, USP33, USP34, VAMP5, VASP, VCAN, VGLL3, VLDLR, VPS37C, VPS41, VWF, WDR12, WDR33, WDR37, WDR76, WSCD1, XPO7, XYLT1, YAP1, YBX3, YES1, YPEL3, YWHAB, YWHAG, ZBTB20, ZCWPW1, ZDHHC17, ZER1, ZFAND5, ZFX, ZIC1, ZNF136, ZNF146, ZNF16, ZNF24, ZNF25, ZNF263, ZNF267, ZNF280D, ZNF281, ZNF282, ZNF345, ZNF354A, ZNF367, ZNF443, ZNF516, ZNF646, ZNF770, ZWINT
